Paper: PMC10536588
Gene lists read by software from the paper's tables and supplementary files (Rummagene). Names were converted to human gene symbols, whatever the organism studied; row order is not kept.

Column: sensors-23-07681.nxml--Fermentation
Caption: values for the sensor signal models of fermentation F1 to F16 are shown in **Table 7**  Results for R2 from the pH and TTA sensor signal method for fermentations F1 to F16pHPeak HeightF1F2F3F4F5F6F7F8F9F10F11F12F13F14F15F16
Genes (10): F7, ATP5PF, F12, F10, F5, F9, F3, F8, F11, F2
